Source: Rummagene, which extracts columns of genes from supplementary tables. Genes are given as human symbols even where the study used another organism, and not in the table's order.

Genes (204): KPNB1, SRGN, EEF1A1, FN1, VIM, ANXA1, MDH2, ANXA6, GDI2, PFN1, SUMO2, C1S, PTX3, FKBP10, SERPINE2, WARS1, PDIA4, FSCN1, LGALS3BP, KRT77, COL5A1, CALM3, TAGLN, NPM1, PSMB5, MYADM, BGN, QSOX1, TUBA1C, LDHA, LDHC, CCDC80, COL2A1, KRT14, KRT5, MFAP5, TGFBI, FSTL1, ITGB1, SH3BGRL3, YWHAZ, MSN, HSP90AB1, CST3, ABI3BP, PLOD3, CLIC4, TAGLN2, EIF5A, ENO1, PLS3, TUBB3, C1R, DPYSL2, PGAM1, FBLN1, COL1A1, GANAB, PXDN, PRDX1, GAS6, THBS2, CD109, TPD52L2, ACTN1, LTBP1, POSTN, EEF2, RPLP0, TPI1, PF4, PRDX2, HSPB1, COL4A2, COTL1, S100A6, ARPC3, CPA4, CALD1, VCAN, COL3A1, CBR1, MFGE8, CLIC1, TIMP1, B2M, LGALS3, FLNC, LUM, TNC, TUBB6, PDIA3, TUBA1A, PDIA6, AGRN, GBA1, GSTP1, SERPINE1, FAP, S100A11, COL5A2, CFH, THBS1, PSMB1, MYL6, TUBA8, MYH3, NME2, KDELR1, COL1A2, FBN1, UCHL1, IQGAP1, PSMA6, EFEMP1, COL6A2, GLO1, COL12A1, HSPG2, LOXL2, ECM1, C3, MGST3, VASN, CFL1, ACTBL2, H4C1, MYH9, DCD, TLN1, DCN, KRT16, KRT10, MIF, MMP14, INHBA, CLSTN1, LMNA, UBC, SPARC, KRT18, LGALS1, SERPINH1, ANXA2, GAPDH, MDH1, FBXO15, ARPC4, SRPX, SPOCK1, EEF1G, IPO5, VCL, RPLP2, FLNA, PPIB, TXNRD1, PLOD1, UBA1, SDCBP, ALB, LDHB, KRT1, PCOLCE, TKT, CTSB, P4HB, HSPA8, NEDD8, FLNB, YWHAB, CD44, ACTB, GPI, MMP2, EFEMP2, AHNAK, VAT1, PKM, LTBP2, GALNT5, KRT9, CALR, GPC1, COL4A1, ACTR3, ANXA5, COL6A3, HSP90B1, PAPPA, TPM4, CDH2, TUBB, ALDOA, IGFBP7, ACTN4, LOXL1, EZR, HSPA5, FHL1, LAMC1, ACTC1, KRT2, COL6A1
Column: 395_2020_785_MOESM2_ESM.xlsx-Unique_AFSC_comp_to_Kehl_et_al-Gene_Name
Caption: Supplementary file2 (XLSX 124 kb)

Genes (106): TNC, CALD1, FLNC, LMNA, KDELR1, ARPC3, ITGB1, LGALS3, COL5A1, HSP90B1, KRT1, LGALS1, COL2A1, C3, GSTP1, TAGLN2, DPYSL2, TUBB, AGRN, PLS3, LDHA, MSN, MYH9, COL4A1, FN1, P4HB, COL6A3, COL12A1, HSPA5, DCN, FBN1, NME2, TUBB6, EEF2, PXDN, ALDOA, SERPINH1, ACTN1, PSMB1, COL6A1, FHL1, ENO1, BGN, SH3BGRL3, VCL, LDHC, PFN1, TUBA1A, CBR1, TUBA1C, EFEMP1, CALM3, ANXA5, CCDC80, COL3A1, PRDX2, PKM, KRT77, TXNRD1, ANXA2, FAP, SDCBP, SPOCK1, THBS1, S100A11, TGFBI, CD109, MYL6, HSPB1, COL6A2, VIM, FLNB, CLIC4, COL1A2, SERPINE2, CLIC1, KRT10, ANXA6, COTL1, UBA1, CD248, TAGLN, PRDX1, PCOLCE, KPNB1, ACTN4, FBXO15, HSP90AB1, LAMC1, ACTBL2, FBLN1, HSPA8, YWHAB, WARS1, COL1A1, LDHB, KRT9, ACTR3, ANXA1, MDH2, CALR, EIF5A, GAPDH, ACTB, COL4A2, UBC
Column: 395_2020_785_MOESM2_ESM.xlsx-Unique_AFSC_and_present_in_sEVs-Gene_Name
Caption: Supplementary file2 (XLSX 124 kb)

Genes (481): CAVIN3, SLC7A5, ATL3, LPAR1, SERPINH1, UBA1, HSP90B1, LDHC, ARF4, COPA, CD44, MACROH2A1, EZR, BANF1, DHX9, HNRNPC, RRAS, ALDOA, MGST1, CAND1, MYO1C, ITGA3, ABCA8, EEF1G, SOX30, COL2A1, GDI2, CSPG4, ACTBL2, RAB7A, DDAH2, KDELR2, KRT10, MAP1B, MRGPRF, CSTB, COL3A1, MGLL, LGALS3, ESYT1, ATP6V0C, LDHA, TMEM106B, PSMB2, REXO5, ARPC1B, PABPC3, SDC4, GANAB, TAGLN2, ABI3BP, H3C15, PPP6R1, EHD1, CCT4, H3-3A, H3C1, LRP1, EMILIN1, CD59, TNC, RPLP2, CCT6A, ATP2B4, RPL9, RAB5A, MATR3, RPLP1, SUGP1, EEF1A1, RALB, MFGE8, ALCAM, RPS7, IFITM1, LAMP1, TPBG, ITGAV, TMED10, NIBAN2, TAGLN, ADD3, CAPZB, TEX10, ARPC2, ADAM10, PTX3, MYO1B, RPL6, PLIN3, TFRC, VCP, CCT7, KRT77, CD151, GNAI2, CACNA2D1, DPP4, RPL5, TMED2, RPS8, BASP1, ZYX, ACAN, S100A10, PXDN, ACTR3, S100A11, CCT5, HEG1, NOTCH2, PNP, FARP1, RPL18, BGN, UCHL1, CAV1, TXNRD1, VIM, MCAM, RPLP0, SPTBN1, GADD45A, CCT3, CAP1, RPL11, HTRA1, CCDC80, GNAQ, KPNB1, MYH9, H4C1, GNB1, CD63, CSRP1, ANXA5, PSMA6, RAP2C, PSMD3, MMP14, HLA-B, PLXNB2, PEBP1, COL6A3, CDH2, CSTF2, FERMT2, PTGFRN, CLMP, ALPL, UBC, CD276, ITIH2, CALM3, RPS26, LDHB, RAB23, PSMD1, ANXA4, RPS16, RAB1A, CTNND1, YWHAZ, ADD1, DYNC1H1, PGRMC2, EFEMP1, YWHAE, B2M, HSPG2, ADAM9, ACTC1, CAVIN1, CNP, AP2M1, GPR176, YIF1B, RPL12, THY1, WARS1, CKAP4, EPHB2, ACTR1A, PDCD6IP, GSN, CCT2, ITGA11, HSPB6, PDGFRB, SRGN, HSP90AB1, TSG101, NUCB1, STOM, FAP, MYL6, ARPC3, ATP1A1, RAB14, CD248, ANPEP, CALD1, PTGIS, GNG12, WDR1, COL1A1, COL1A2, ACAT1, TCP1, GNAI3, VCAN, ADAMTS7, GNB2, CDH13, COL4A1, PSMA2, APP, TPI1, LMNA, SLC44A1, PAPPA, RPS13, ARHGDIA, EPB41L3, VAMP7, DCD, CD82, GPI, RAP2B, RPS18, TUBB, AHNAK, RPL30, SPTAN1, PLEC, WNT5A, TUBB6, CFL1, CHMP4B, HSPA5, CAPZA2, ALB, ATP1B1, ITGA4, IGSF8, VPS37B, ARF3, RAB32, DPYSL2, CRYAB, TUBA1A, PFKL, EDIL3, EIF5A, HSPB1, YWHAB, EEA1, SCAMP3, MARCKS, PCOLCE, PRDX1, C3, PCBP1, COL5A2, TUBA1C, PRDX2, CD9, H2AX, TTYH3, GLIPR2, COL4A2, FN1, RRAS2, KRT9, ACTB, SLC3A2, THBS1, PLPP3, SRI, HSD17B12, SLC2A1, RAB11A, TUBA8, IQGAP1, SLC38A2, RAB2A, LRRC32, EIF4A1, ARF6, HGS, ENG, COL5A1, CBR1, RFTN1, SH3BGRL3, PLCD3, VAT1, TUBB2A, SERPINF1, ITGA2, COL22A1, RECK, HYOU1, GSTP1, RPL13, EEF2, GOLT1B, COTL1, SERPINE2, FANCI, COPG1, NME2, TPD52L2, TMEM33, LNPK, CTNNA1, ENO1, PLSCR3, CDC42, FLOT1, PRAF2, TLN1, POSTN, ANXA2, SLC12A2, FLNA, ATP2B1, RUVBL1, PAFAH1B2, H2BC12, CRABP2, ANXA7, FBN1, KDELR1, DCN, CTNNB1, RAB5B, LMAN1, PLS3, CFL2, RPS3, CLIC1, COL6A1, SEC22B, PSMB1, EPHA2, PFN1, RAB13, PGAM1, ANXA1, SPOCK1, EHD2, SSC5D, GYG1, COL12A1, AIFM3, CLIC4, RPL7, CANX, LAMC1, RPL23, RTN4, HNRNPK, RPL7A, NRP1, PGK1, BSG, ACTN4, CALR, PICALM, CYB5R3, RPS5, STXBP3, SEPTIN2, GAPDH, RPSA, KRT2, ARHGAP1, RPS4X, PLOD2, CD47, RPN2, RPS3A, SEC31A, NCSTN, VCL, MSN, DNASE1L1, HACL2, RAP1B, FLNC, FHL1, ITGA5, AGRN, CD81, HNRNPU, SEPTIN9, ITGB5, ACTN1, TGM2, RAB8A, PSAT1, PPIA, TMEM119, ARL6IP5, TSPAN4, DPYSL3, RPS23, CCT8, HSPA8, HAPLN1, CD109, CRIP2, FLNB, RAB5C, PHGDH, YWHAQ, KRT1, IGF2R, STX12, IER3IP1, RHOA, GNA11, SEC23A, SLC44A2, ACTR2, HSPA1A, EVA1B, ETV3, MDH2, VPS4A, ANXA11, UAP1, TUBB3, LGALS3BP, PLOD1, P4HA2, SLC1A4, MYOF, RAC1, LGALS1, ITGA7, UGDH, IDH1, ITGB1, GFPT1, LAMP2, GPC1, PDCD6, PKM, MYADM, DSTN, P4HB, RHOG, ASPN, RACK1, SLC7A1, EFNB1, COL6A2, SDCBP, TWIST1, FBXO15, KIF5B, H2AC20, FBLN1, NT5E, VAMP3, RAB10, CEMIP, HRAS, ANXA6, CORO1C, ANKH, SLC1A5, PCBP2, GNB4, TGFBI, LAMB1, LAMA2, GYS1, S100A6
Column: 395_2020_785_MOESM1_ESM.xlsx-sEV_proteins_PSM_1_LFQ_min-Gene_Name
Caption: Supplementary file1 (XLSX 542 kb)

Genes (231): ANXA1, LTBP2, FSTL1, TUBA1A, BGN, KPNB1, ARPC3, LMNA, COL6A3, MIF, FHL1, LGALS3, PDIA4, ACTR3, PGAM1, C3, PTPRK, PAMR1, GPI, PKM, PDIA3, DAG1, PLIN3, COTL1, QSOX1, SDCBP, FBLN1, ABI3BP, CLIC1, ELN, CLSTN1, CXCL12, P4HB, CSTB, IGFBP7, FLNB, SH3BGRL3, PDIA6, HSPG2, TGFBI, GAPDH, GALNT5, HSPB1, AHNAK, FLNA, KRT10, COL1A2, COL3A1, BTD, LGALS1, EFEMP1, TUBA1C, EFEMP2, TLN1, PCOLCE, MMP2, NPM1, KRT18, TAGLN2, FSCN1, PRDX2, CLIC4, CD81, TKT, FN1, UBC, PF4, ACTN4, ANXA5, GANAB, COL6A2, CPA4, MDH2, THBS1, PLS3, PRDX1, PLOD3, COL5A2, MFAP5, PTX3, YWHAZ, PXDN, PAPPA, INHBA, MGST3, PDLIM2, ACTB, SRGN, SERPINH1, SUMO2, COL5A1, CFL1, LOX, KRT2, COL12A1, KDELR1, TUBB6, TIMP2, AXL, TXNRD1, ANXA2, AGRN, PLOD1, CST3, CBR1, MDH1, CALR, C1S, ARPC4, S100A11, TPI1, IQGAP1, POSTN, EIF5A, LTBP1, TUBB, VIM, GAS6, VCL, SERPINE1, GBA1, TUBB3, DCD, ALB, CFH, TIMP1, KRT9, KRT1, SERPINB2, EEF2, UCHL1, TNC, LOXL1, GLO1, YWHAB, ACTBL2, KRT16, MAMDC2, HTRA1, NEDD8, THBS2, COL4A2, CD63, TUBB2A, CTSB, FKBP10, RTN4, ACTC1, SPOCK1, CALM3, CDH2, STC2, S100A6, MFGE8, VCAN, GPC1, MYH3, NES, COL2A1, KRT14, FBXO15, CALD1, ACTN1, KRT5, EEF1G, COL6A1, LDHB, WARS1, SERPINE2, RPLP2, SRPX, TUBA8, PSMB5, HSP90AB1, H4C1, LDHA, CD109, MSN, EEF1A1, EZR, CCDC80, ITGB1, COL4A1, FBN1, SPARC, C1R, THY1, B4GALT1, TAGLN, GSTP1, HSP90B1, HSPA8, ECM1, UBA1, LOXL2, EDIL3, LUM, HSPA5, TPD52L2, NID2, MYH9, LGALS3BP, DPYSL2, MMP14, MYADM, VAT1, ENO1, GDI2, ANXA6, PFN1, TPM4, ALDOA, SCUBE3, NME2, PSMA6, FAP, KRT77, FLNC, IPO5, B2M, PPIB, LDHC, DCN, PSMB1, LAMC1, COL1A1, MYL6, RPLP0, VASN, CD44, CD248
Column: 395_2020_785_MOESM1_ESM.xlsx-CM_proteins_PSM_1_LFQ_min-Gene_Name
Caption: Supplementary file1 (XLSX 542 kb)

Genes (330): RAB23, TMEM33, THY1, TSG101, GNAI3, EVA1B, ARPC2, VPS4A, COPG1, S100A10, CAND1, ATP1B1, RAP1B, COL1A2, ANXA6, CFL2, TWIST1, SLC44A2, KDELR2, DSTN, EPB41L3, ARF4, LAMB1, RTN4, LNPK, CCT4, RAB5B, ANXA11, IER3IP1, H2AC20, RPS8, IGSF8, PDCD6IP, TFRC, ANXA2, REXO5, HLA-B, SDC4, SSC5D, GANAB, MGST1, GFPT1, SDCBP, STXBP3, ARHGDIA, RAB32, ITIH2, APP, EEF1A1, PLIN3, DPYSL3, PLPP3, CD81, ACTR2, PFKL, CCT7, CD59, VAMP3, SERPINF1, STX12, SLC12A2, LAMA2, GPR176, RAB13, MFGE8, DYNC1H1, HGS, ACTB, RPS23, ADD1, HAPLN1, GNB2, ADAM9, PCBP1, PSMD1, MGLL, MACROH2A1, LAMP2, ARF6, PLOD2, CD276, MCAM, RAB8A, RAB10, KIF5B, CD82, MARCKS, ITGB5, ABI3BP, RPLP1, ETV3, PRAF2, RPS7, SLC44A1, ADAMTS7, CLMP, WNT5A, ADAM10, RPL6, MYOF, SEPTIN9, CNP, EMILIN1, SLC3A2, ITGA4, CD9, COL1A1, CCT3, ACTC1, FERMT2, RPL11, RPS13, CCT2, CRIP2, RPS16, GNG12, ITGA2, TGM2, WDR1, COL22A1, SRGN, TMED10, VCAN, RPS18, CORO1C, ANKH, H2BC12, RPS3, ACAN, DDAH2, TCP1, PTGFRN, MYO1C, ARL6IP5, BASP1, GYG1, GADD45A, AP2M1, ATP2B1, EFNB1, PHGDH, RPS26, EPHB2, VPS37B, CSPG4, ARHGAP1, PLXNB2, CCT5, ITGAV, ACAT1, RPL9, PSAT1, AIFM3, RAP2C, RAB5C, RPL23, CAP1, SLC1A4, PLCD3, SEC31A, CAPZA2, TMEM119, TMEM106B, GLIPR2, ATP6V0C, H2AX, PCBP2, LPAR1, H3C1, PSMA2, UGDH, RPL7A, PGRMC2, HEG1, SUGP1, GNAI2, RRAS2, RPL18, MATR3, ARF3, RUVBL1, SEC22B, GNB1, SPTAN1, LAMP1, SLC7A5, YWHAQ, RPL30, PDCD6, SCAMP3, GNAQ, ANXA7, UBC, ATL3, RECK, IFITM1, ABCA8, STOM, GNA11, ITGA11, RAB11A, PLSCR3, SLC2A1, NRP1, CRYAB, PSMD3, IGF2R, ALPL, CAVIN3, SPTBN1, DHX9, ASPN, ALCAM, DPP4, EDIL3, RALB, RAB5A, MAP1B, CD63, TTYH3, COL2A1, RAB1A, TSPAN4, ADD3, RAC1, CAV1, FANCI, CTNND1, ITGA3, NOTCH2, RPS3A, SEPTIN2, ITGB1, RPS4X, PPP6R1, VAMP7, GYS1, TEX10, RAB2A, CCT8, MRGPRF, DNASE1L1, ZYX, CANX, CD47, LMAN1, CDC42, ARPC1B, CKAP4, RHOA, RRAS, ANXA4, CSRP1, EEA1, ITGA7, P4HA2, YIF1B, RPL13, HSD17B12, EHD2, EPHA2, EIF4A1, GAPDH, SRI, SEC23A, YWHAE, PICALM, ENG, HYOU1, RACK1, CAVIN1, PTX3, H4C1, CYB5R3, GOLT1B, RPS5, LRRC32, RFTN1, HACL2, HSPB6, SLC7A1, TPBG, SOX30, PGK1, CTNNA1, SLC1A5, RHOG, COL3A1, RPL7, LRP1, PDGFRB, TMED2, NT5E, EZR, ANXA1, ANXA5, NCSTN, BGN, GNB4, SLC38A2, ATP2B4, CTNNB1, CHMP4B, ESYT1, COPA, MYO1B, RAB7A, CACNA2D1, HRAS, ACTBL2, S100A6, CDH13, RPL5, BANF1, H3-3A, PTGIS, ACTR1A, FLOT1, CD151, NIBAN2, H3C15, ITGA5, ATP1A1, GSN, RPN2, FARP1, ANPEP, HNRNPU, PAFAH1B2, RAP2B
Column: 395_2020_785_MOESM1_ESM.xlsx-sEV-enr_1_5x_PSM_1_LFQ_min-Gene_Name
Caption: Supplementary file1 (XLSX 542 kb)

Genes (47): CAPZA1, ALB, PI4KA, GNAS, RPS24, SERPINF1, COL1A1, TMED9, RPS2, FN1, COMMD4, RPL14, FBLN5, ACLY, ITIH4, KRT79, PSMD7, LAMTOR1, PSMD2, SURF4, TF, AFP, GC, CLTC, SCN2A, FETUB, PRSS23, OLA1, ITIH3, PEBP1, LDHB, COL1A2, JCAD, RAB1B, VPS28, A2M, CTSD, SEPTIN11, SERPINA1, TXN, RPL4, COL4A1, CUTA, USO1, COL3A1, AHSG, PSMD13
Column: 395_2020_785_MOESM1_ESM.xlsx-Bovine_proteins_PSM_1_LFQ_min-Gene_Name
Caption: Supplementary file1 (XLSX 542 kb)

Genes (7): THY1, NT5E, CD14, ITGB1, CD44, CD34, PTPRC
Column: 395_2020_785_MOESM3_ESM.docx-0-Antigen
Caption: Supplementary file3 (DOCX 3333 kb)

Paper: PMC7060967
